Paper: PMC11208562
Source: Rummagene, which extracts columns of genes from supplementary tables. Genes are given as human symbols even where the study used another organism, and not in the table's order.

Column: 41598_2024_Article_65582.nxml-Table_1-Gene
Genes (5): GAPDH DSPP DMP1 IL6 IL10
